Paper: PMC8039513
Source: Rummagene, which extracts columns of genes from supplementary tables. Genes are given as human symbols even where the study used another organism, and not in the table's order.

Column: datasheet1.xlsx-Supplementary_Table_1-Supplementary_Table_1_Panel_genes_used_in_acute_leukemia_patients
Caption: Click here for additional data file
Genes (655): KIF1A, GOPC, DNM2, HOXC13, NF2, ZC3H18, TOP2A, FLT4, NSD2, MMP13, FBLN7, DICER1, SLCO1B1, ABL2, ELN, MPDZ, PHETA2, SPRY3, DOCK9, VHL, DPYD, CCNB3, NTRK3, EZH2, SEMA5B, FRAS1, AHNAK2, KLHDC4, HLF, LMO2, EVI5L, ADARB1, JAK3, FAT1, CACNA1B, SIRT1, PCLO, EPHA6, PDE4B, FAM186A, FBXW7, VRTN, HOXC11, CDH9, PRKCB, LTBP1, EPHA8, MAP2, SLITRK3, ZNF804B, ASXL2, KIF1B, FOXP1, ERN2, INSRR, FCRL3, TOX, MS4A2, ERG, AKAP9, DNMT3B, ARID5B, JAK1, GRIN2A, KMT2A, LRRC15, CNTNAP5, MYO16, CNOT6L, COL4A2, HEATR4, ABCC2, XDH, CDK5RAP2, PTPRM, SETBP1, CHD6, ATOH1, CELSR1, CDKN2B, STAG2, ACKR3, NTRK1, DAAM2, HIP1R, KCNMA1, TET3, ZNF384, FRK, IL2RB, ACSL3, TASOR2, JAKMIP1, FSIP2, PCM1, PDGFRB, CCND3, RIT1, POLR1G, ABL1, FLT3, NF1, RP1L1, SMC4, ADGRL3, SLC20A1, TMEM132D, CRLF2, SMARCB1, ANK3, NPM1, TBC1D9, PROKR1, H3-3A, XBP1, NEK6, TBL1XR1, IKZF1, FREM1, SLC25A23, ABCB5, BRIP1, CDC42BPB, HMCN1, PTK2B, PRPS1, FARSA, CDKN2A, IKZF3, RBM20, USP35, MXRA5, BPTF, ANO5, KMT2C, NAALADL2, HPRT1, ZEB2, MED12, DENND2A, ERBB4, IL33R, CRISPLD1, KIF26A, FUBP1, BLZF1, SCN5A, CDH11, APC2, GET3, TTLL11, KMT2D, PLA1A, LRP1B, FANCB, ADD3, KNDC1, CBL, PAX5, CSNK1A1L, CASK, ZNF521, PDE4DIP, SHROOM2, GRIK3, EPHA10, LAMA5, TPR, MUC6, SOCS1, EBP, NUP214, SYNE1, DCK, GLB1, PIK3R1, ABCA13, COL12A1, SH2B3, PCSK2, MTA2, EPOR, MYC, C3, GOLGA4, ADGRB3, DCHS1, GPR45, KDM6B, GRM7, CDH1, HCN2, FBRSL1, LEFTY1, DNAH3, ASTN1, FLNC, PMS2, BCORL1, FUS, TP53, U2AF1, NR3C1, BCL6, UGGT1, PDE1A, RAB27A, BICRA, ERICH3, TRIOBP, ATP2C2, PDZD2, SOX4, DMD, PRICKLE2, MTRR, SHROOM3, TCF3, GNAS, SLAIN2, TRAF3, GTF3C1, IGSF9B, FOXB2, NCKAP5, PCK1, FGFR2, SUZ12, ARHGEF28, PTPRG, PLEKHO2, LAMB2, BTBD9, BRD4, BCOR, CDK16, CIC, DNAJB6, ASTN2, MTTP, ZFHX4, ATXN3, USP7, PTPRN2, RYR1, KIAA1958, ERCC5, ATM, MLLT3, FAM151A, NOTCH1, SPRED1, SLC7A3, FBN2, NBN, ABCB1, ELF4, HYDIN, TMTC1, KIF2B, ROBO2, CSMD1, FGFR3, F13A1, RPL5, MLH1, ANKRD36, GPR137C, MN1, BCL2, RAF1, ARID1A, BLTP3B, PIM1, CHD4, NRAS, ALK, SLC29A4, MTOR, FGFR1, CTCF, LAMA1, ITPR3, GAB3, CHM, LRP2, KDM6A, IDH3G, NT5C2, KMT2B, CYP2B6, GART, PCDH15, SPTB, KAT6B, CSF1R, MTCL3, DNAH5, CDK4, GATA2, PLCH1, BMPR2, PAG1, CEP170B, DSPP, MYO7B, JMJD1C, UHRF1, SMARCA4, KDR, POU2AF1, NFKB1, ID3, MEGF9, NT5C1A, CTNNB1, TYK2, ABCG2, KIT, SLC4A10, ACADM, GPR162, SEC16B, SMO, TTN, ERCC2, ATF7IP, COL6A2, CSMD2, MLLT6, ZFP36L2, MSI2, ETV6, CHD1L, TERT, NOTCH2, ADAMTS1, WNK2, HRAS, CCDC157, EPHA7, SS18, PRSS22, FAT2, GREB1, DNMT1, SEC24D, ZMIZ1, SLCO4C1, HS3ST4, CDH18, AFF1, TENM2, PLXNA4, TMEM132A, SF3B1, DRD5, SOX5, KDM4C, CFAP47, MYO3B, NUP107, N4BP2, NIPBL, PTEN, EBF1, UBR4, BIRC7, RFC2, HDAC7, SLC1A6, CHST9, SLC22A6, ADGRL2, ARHGEF37, CNTN4, PTCH1, BIRC3, AOX1, PKHD1, FRG2C, LAMC3, FANCA, PIK3CA, BRCA1, ETV1, ANPEP, CAPN9, ALS2CL, MSH2, UPF3A, BCL9, CDH13, RUNX1, DDX3X, TET1, ADGRL1, PPEF2, PRORP, JPH2, KCNV1, KSR2, FMN1, SATL1, HDAC4, MSH6, MBTPS2, CCNA2, CARD11, TAL1, MECP2, BRAF, H1-5, GREB1L, MECOM, HOXA3, UBE2D3, STT3B, DRD2, TRPM3, RTN1, TMTC2, GRID2, SMARCA2, RAG2, BCR, WRAP73, CBLB, CCDC180, GPC5, MET, MKI67, MTR, NAV3, JMY, SYN3, BTLA, TP63, MYB, FLT1, CACNA1E, DGKQ, RPGRIP1, PABPC3, GATA1, OPLAH, SPAG17, ASXL1, MUC5B, ERBB2, GPHN, ANKS1A, RET, DNAH17, BCL11B, NSD1, PHF6, NR3C2, PDGFRA, NRXN1, LRRD1, MAPT, DOP1A, IKZF2, EGFR, HDAC5, ADCY2, ITPA, KDM5B, IDH2, AGAP3, ST6GAL2, SMYD3, ADCY8, PSTPIP1, PKHD1L1, ANKEF1, PER3, CILP2, PPP1R26, ROS1, BTK, FAM13C, COL7A1, PCDHA8, DGKH, ME1, CD79A, LRP6, TRPC7, GNB1, EED, RPL10, H2AC11, BACE2, CHD1, PPP1R9A, CDKN1B, MYH7B, ASPSCR1, PTPN2, TSC2, ECT2L, MUC4, RGS19, GPBP1, CYLD, MCAM, TET2, FARS2, RRN3, RYR2, SPEF2, TSLP, LEKR1, SPRY4, LY75-CD302, APC, CIITA, EP300, DNAH9, CACNA1H, CHD2, RBP3, OR5B12, DDC, ZRSR2, FLNA, BSN, HLA-DRA, COL5A2, WRN, CGREF1, MUC16, TMPO, STAG1, ABCC1, KDM5A, SLC11A2, BRCA2, PPFIA2, PRKCZ, CDC42BPG, AFAP1, VPS13B, CIROZ, KDM4E, MYO6, DNHD1, UBA2, GRM2, COL18A1, GRM5, TNKS, ATXN1, CD96, IDH1, FPGS, NFKBIA, GRXCR1, XAB2, NUP210L, KRAS, DDX5, CSMD3, RB1, LEF1, DNMT3A, MDM2, VCAN, CHD5, SLX4IP, DENND5A, SEMA6A, MAP2K4, PSG1, TRAF7, STK11, CHD3, ASXL3, PRPS2, SPTBN5, USH2A, GSE1, RIMBP2, IL7R, RECQL4, DYRK1A, CREBBP, LNP1, NT5C, THBS2, CLDN22, ING1, MAGI1, FAT4, DOCK5, GALNT18, P4HA2, ADAM29, PCDH8, LCK, HELLS, DHFR, SOX6, PTPN11, DST, PARP4, WT1, CTAGE9, TDO2, DAPK1, COL1A1, FAT3, GRIA1, DCLRE1C, AFF3, OBSCN, MGA, STIL, ZSCAN30, GATA3, RNASE3, RIMS1, PHGR1, NCBP2, SPRR3, IGF1R, UPP2, DLG5, CTNNA3, BTG1, TSC1, ERC1, HOXB1, CEP57L1, PLCXD3, RUNX1T1, GRIK1, TRRAP, EDNRA, SENP6, KCNT2, SETD2, MPL, ATRX, USP9X, IL1RAPL1, JAK2, KCNH3, RELN, NFIB, KDM5C, SVIL, WDR17

Column: datasheet1.xlsx-Supplementary_Table_1-Unnamed_1
Caption: Click here for additional data file
Genes (217): SOCS1, FANCD2, GATA2, FOXP1, ABRAXAS2, U2AF1, SPAG17, DNMT1, ANK2, KMT2D, PRDX2, EP300, EZH1, FLT1, TRPM3, BRCA1, DDX18, DNAH17, FBXW7, SRSF2, SF1, PCDHB10, BRCA2, TGM2, KDM2B, RUNX1, PTEN, GNAS, DSPP, TERT, PHACTR1, HIPK2, MUC16, MYC, DNMT3B, SRPK2, ELF1, TCF4, CDKN1B, MMD2, XIRP1, MTAP, OCA2, FANCG, COL12A1, CEBPA, TINF2, RYR1, KIF2B, STK17B, ZRSR2, ARHGAP26, CD101, RNF213, CSMD3, ASXL1, ACTR5, HRAS, CMYA5, FANCB, FGFR1, CEMIP, WAC, LILRA3, BRIP1, CDH1, DNAH9, NPM1, USP9X, MUC4, DNMT3A, ERG, WT1, PHF6, AKAP13, MUC2, PRUNE2, FLT3, CD74, SPEG, EPHA10, NF1, RAD21, MTA2, IDH1, IKZF1, BSN, CTNNA1, NLRP1, NOP10, LRP1B, BCORL1, THRAP3, HNRNPK, TET2, NRAS, VCAN, EZH2, CREBBP, LAMC3, GALNT18, ERBB4, KMT2A, DDX4, TP53, DDX11, PER3, MED12, CBL, ABCD1, PDGFRA, PHF12, ATRX, ANKRD18A, MET, KDR, NHP2, ABCB7, MAP2, PTPN11, CHGA, NRDC, NSD1, RORC, ARHGEF12, FANCL, ABCA12, DAXX, RB1, FANCE, ABL1, FANCI, BRINP3, RINT1, KMT2C, SMC3, NR5A1, PRPF40B, CBLB, CDKN2A, PKP3, NOTCH1, ZEB2, CSMD1, ATXN7L1, FANCA, FLG, CACNA1B, MPL, DDR2, ETV6, KDM6A, JAK2, INVS, DGKQ, MYOM2, CACNA1E, EED, SI, KMT2E, KSR2, RAD50, FANCM, TYK2, NUP98, IRF1, EGFR, CRISPLD1, FANCC, DIS3, KIT, CDH23, PAX5, MAP2K5, CYFIP1, MCRIP2, SHC1, MTMR8, SF3A1, CSF2, SMC1A, RAD51C, SPI1, ABCG2, STAG2, SH2B3, NAV3, MECOM, PTPRT, KRAS, HYDIN, NTRK3, U2AF2, PCDHA13, MN1, CBFB, ITGAX, TECTA, PKHD1L1, TMEM131, LCORL, GATA1, PTCH1, CDKN2B, FANCF, RUNX1T1, CUX1, IDH2, AFDN, CBLC, RIMS1, SF3B1, ZAN, BCOR, PALB2, BRAF, KDM5A

Column: datasheet1.xlsx-Supplementary_Table_1-Unnamed_2
Caption: Click here for additional data file
Genes (195): IDH2, U2AF1L4, PRUNE2, UBA2, MPL, ROBO1, SFPQ, DDX18, RUNX1T1, FANCD2, CDKN2B, GPR179, TGM2, MET, OCA2, ASXL1, UPF3A, ACOX1, EZH2, ACTR5, KMT2E, HCFC1, NLRP1, ATRX, MLLT11, PHF14, TP53, EED, CTCF, CEBPA, PALB2, NOP10, LCORL, TCF4, SALL4, RPS14, NCOR1, MN1, ABCB7, SUZ12, BCORL1, TINF2, CSF3R, STK17B, NF1, IDH1, CDKN1B, CDH3, RABEP1, SMC3, SF3B1, BRAF, RORC, SMC1A, SETBP1, CBLB, EZH1, SOS1, MARK2, PHF6, LUC7L2, CUX1, CD101, PKP3, ARHGAP26, ETV6, NRDC, TERT, NSD1, STAT5B, HEPACAM2, ERG, NOTCH1, RB1, ABL1, INVS, FANCC, PDGFRB, KDM6A, UMODL1, LILRA3, CDH13, SF3A1, KMT2C, PRPF8, LILRA2, PHLPP1, TDG, MMD2, LAMB4, MYC, KIT, U2AF2, NHP2, ZNF354C, CREBBP, CBL, SPI1, HIPK2, CALR, MAP2K5, DICER1, PHF12, SON, EGFR, DAXX, FANCG, SRPK2, JAK3, FLT3, NRAS, BCOR, CHGA, GATA1, DHX9, IRF1, WT1, SH2B3, ATXN7L1, RAD51C, GATA2, FANCB, U2AF1, FANCM, KMT2A, KRAS, ZAN, BRIP1, ELF1, TIMM50, HRAS, EIF5B, JAK2, ABCA12, TET2, GNAS, EP300, ANKRD11, DCLRE1C, ABRAXAS2, CDH1, ATM, MECOM, PTEN, DPF2, SF1, CTNNA1, FANCF, RUNX1, STAT3, GCAT, SAP130, JARID2, DNMT3A, FANCL, ZEB2, AEBP2, FBXW7, PTPRD, STAG2, PTPN11, STAG1, PLEKHG5, KDM2B, FANCA, PDGFRA, CSF2, ETNK1, RAD21, IKZF1, SRSF6, SPARC, CSF1R, BRCA2, FANCE, FANCI, NUP98, BRCA1, NPM1, SBDS, BRCC3, CSNK1A1, PRPF40B, ZRSR2, ROBO2, KDM5A, ITIH3, KMT2D, RAD50, CDKN2A, RINT1, PRDX2, SRSF2, DDX4, DNMT1

Column: datasheet1.xlsx-Supplementary_Table_1-Unnamed_3
Caption: Click here for additional data file
Genes (102): ANK2, BMP2K, PRKD2, USP29, DNAH5, CARMIL1, CCND1, ROBO1, SEL1L2, MYO10, SNX7, IRF4, ZFHX4, TP53, SI, ZNF607, SCN7A, NFKB1, ADAMTSL3, MKI67, TGDS, PLD1, ARID2, ABCA13, RPL5, ATM, ADAMTS20, SPATA31D1, DHX32, IRF1, RB1, PCDHA13, ASXL2, OR6S1, EIF4G2, DIS3, BIRC2, CDKN2C, ROBO2, TRAF3, PCSK9, FSIP2, PEG3, EGR1, LTB, AGMO, NRAS, LRRIQ1, PIK3CA, ADAM18, TENT5C, CYLD, KDM6A, SP140, ANK3, FBXL2, MAFB, DSCAML1, LGMN, MECOM, MYD88, PTEN, PCLO, RAG2, SETD2, SEC31A, ACTG1, SF3B1, AKAP11, BRAF, PDE4DIP, BIRC3, FGFR3, CDK4, XIRP1, PTPRG, F8, RYR2, NFKBIA, MYC, KRAS, FUT9, MAF, RASA2, SP3, FAT3, FLT3, ASAP2, ICAM1, ALMS1, PRDM1, ABCG8, NECAB3, BCL6, COASY, CD79A, NSD2, EFNB2, EPB41L5, ANKRD30A, NF1, MPEG1

Column: datasheet1.xlsx-Supplementary_Table_1-Unnamed_4
Caption: Click here for additional data file
Genes (41): RARA, ETNK1, AXL, CBL, SF3B1, PPM1D, SMO, GNAS, CSF3R, PHLPP1, PDGFRA, SHC1, BCORL1, ANPEP, U2AF1, H1-4, AKAP13, ABCG2, RHOA, BCOR, PIK3CA, FCRL3, ABL1, IKZF1, JAK2, DNAH9, GATA2, PIK3R1, NUP98, ETV6, SETBP1, NPM1, LRP2, MTOR, FANCD2, FOXO3, MYB, SLC22A1, MSI2, HOXA9, PDGFB

Column: datasheet1.xlsx-Supplementary_Table_1-Unnamed_5
Caption: Click here for additional data file
Genes (176): LAMA1, SEC14L5, YLPM1, EZH2, TP53, CCR8, WWOX, SRRM2, CIDEC, DNM3, SCN9A, NOTCH1, SMYD1, CHSY3, BRCA1, RUNX1, MYD88, BTG1, NF1, WDR17, DNAH7, ADAM28, ARFGEF1, KRAS, PPM1D, TSKU, FOXO1, FBN1, TTN, IDH2, ANAPC2, COL12A1, ADAMTS12, TNFRSF14, CMYA5, TRAF5, RHOA, DGKB, KDM4C, CCM2L, STAT5B, ANKRD17, BRD9, RPL17, ZZEF1, CD79A, SLC13A5, MUC2, CCND1, STXBP3, NTRK3, CD79B, FAT3, PRKG1, MYL2, SLC16A14, PRSS1, ANKRD11, CBL, MYO19, NUTM2G, PRDM1, ARHGAP32, SMARCA4, MAPK1, DMKN, ARID1A, FLG, PHACTR1, CACNA2D1, ZNF598, NFKB2, TNFAIP3, MUC16, JAK1, PCDHGA9, SLC22A16, KIF1C, DLGAP3, ENAM, CARD11, PLCG1, MTMR8, IL2RG, CDKN1A, SRRM5, DPY19L2, CIMIP2B, CDKN2A, STAT3, DCHS1, PCSK5, HERC2, HLA-DQA1, MYH7, PIM1, DNMT3A, ATR, FBLN2, PCDH15, WNT7B, TYW2, ACTN2, NCOR1, CD28, CREBBP, TENT5C, CD300C, ALDH3A2, KCNH8, DENND2A, UNC79, BRAF, CHD3, KIF2B, MEF2B, STK11IP, GNA13, TRIM2, SDK2, ZEB1, TET2, H1-2, KMT2C, DDX11, CD58, FEZF1, CELA1, PCDHGA11, PTPN2, DIS3, DDX3X, HMCN1, TP63, PTPRF, RUNX1T1, CTCF, SH2B3, FBXW10, CASP8AP2, DIAPH2, KIAA1614, NOP2, FGFRL1, JAK3, SLITRK5, B2M, INTS8, CIITA, PTPN11, SPTB, S1PR1, FBN3, PCLO, BORCS8, HEPH, TNFRSF19, TCF12, NRAS, RASAL2, IRF4, FAS, COL19A1, CHEK2, KLF2, NOTCH2, LRP1B, FYN, PPIG, UNC80, ATM, TRAF3, BCL2, TMEM51, KMT2D, ADGRB1
